Paper: PMC7436348
Source: Rummagene, which extracts columns of genes from supplementary tables. Genes are given as human symbols even where the study used another organism, and not in the table's order.

Column: CRIONM2020-9056209.nxml--Gene
Caption: revealed a total of 18 genomic alterations associated with potential benefit from targeted therapeutics (**Table 1**)  Molecular characterization of the patient's tumorARID2CDKN2AERBB4FAT1FGF10FGFR1GNA11KDM5CMAGI2NFKBIANOTCH1PIK3CARAC1RICTORSLIT2TERTTP53
Genes (17): ARID2 CDKN2A ERBB4 FAT1 FGF10 FGFR1 GNA11 KDM5C MAGI2 NFKBIA NOTCH1 PIK3CA RAC1 RICTOR SLIT2 TERT TP53
